Paper: PMC9934597
Source: Rummagene, which extracts columns of genes from supplementary tables. Genes are given as human symbols even where the study used another organism, and not in the table's order.

Column: media-2.xlsx-D-_VIRUS_winner_acrossallreps-GENE_list
Caption: 1 (GPER1) as a target enriched at least 2-fold in two of our screens (**Supplemental Table 1**)
Genes (98): PFKFB3, USP17L7, TREX1, SEPSECS, OR4C6, ATP1A3, PTGER3, SYS1, COG7, PCDHGA5, PCSK4, PLA2G15, LFNG, GNG5, UBR3, SLC6A7, FAM167A, MICOS13, FBXO24, TYW1B, ATP6V1H, UROC1, USP17L10, CASR, TRIM49D1, OR51A7, LMNA, CNGB3, TIMD4, PARP15, DUSP9, CD59, ZC3H8, RAB42, IFIT3, KRTAP19-3, RBKS, MIPOL1, PCDH10, TYW1, ART3, SLC60A2, CLCNKB, IFT57, DIPK2B, BRD4, ENPP3, SLC5A4, ZBTB35, LMO7, NCOA1, CD300LF, IL1A, UBD, NDUFA7, CFL2, NLGN4X, MYRIP, RIMS2, USP17L2, ADA2, MACIR, SPRY1, NRL, TMEM72, CYSTM1, CTBP1, TICRR, NDNF, GNG13, CDKN3, PEX13, HCN3, AKT1S1, SOX3, SLC2A3, OGFR, SPATA31G1, USP17L13, SMOC1, ITLN1, SDR39U1, DLGAP3, PEX7, HOPX, SLC11A2, TAS2R4, CLEC4C, ACVR1B, RASAL1, KCNH5, WDPCP, CHRNA7, GSDMB, TAS2R14, ULBP1, SLC9C1, P2RX4

Column: media-2.xlsx-D-_VIRUS_winner_acrossallreps-Unnamed_6
Caption: 1 (GPER1) as a target enriched at least 2-fold in two of our screens (**Supplemental Table 1**)
Genes (103): TNS2, CFL2, TMEM72, SDR39U1, SPRY1, RHOBTB2, CD59, OGFR, DDX19B, WASHC2A, USP17L13, SYS1, FAM229B, PARP15, SERPINF1, PLA2G15, UBD, FOXL2NB, LGALS8, SRC, SLC6A7, IFIT3, CLEC4C, WDR33, KRTAP12-1, COG7, MAGEA12, SPATA31G1, MED17, USP17L8, PDCD5, NUP58, SCFD2, TREX1, BRD4, NCOA1, OR51A7, IL20RB, KCNH5, PCK1, GPR19, ULBP1, GNG13, FYN, ATP6V1H, AIRIM, TSPY2, PFKFB3, PEX13, OR4C6, MACIR, CENATAC, CLCNKB, RPL13, SLC2A3, TYW1, RAB42, NLGN4X, TICRR, NDUFA7, ABCB5, LMO7, OBSL1, CYP1A2, FBXO24, MIPOL1, UROC1, USP17L2, SLC9C1, RIMS2, NFATC4, SMOC1, CHRNA7, HCN3, CACNG4, ATP1A3, ZBTB35, GNG5, ZPBP2, DLGAP3, NTN4, OR1I1, TMEM216, NLRP10, NUDT2, C18orf54, TIMD4, EARS2, NDNF, RBKS, AEBP2, USP17L10, CYSTM1, DUSP9, OR5AU1, RASAL1, NRL, GSDMB, CDKN3, USP17L7, TAS2R4, TTLL1, UBR3

Column: media-2.xlsx-D-_VIRUS_winner_acrossallreps-Unnamed_7
Caption: 1 (GPER1) as a target enriched at least 2-fold in two of our screens (**Supplemental Table 1**)
Genes (112): TTLL1, USP17L2, MEGF11, RBKS, SNX13, RBMY1J, MED17, HOPX, SLC12A2, SYNPR, TYW1, TICRR, FAM187B, NUP58, CDKN3, PLA2G3, PEX13, SNRPF, IFIT3, SYS1, USP17L13, DSG4, UBR3, MIPOL1, BRD4, TMEM72, OGFR, NLRP10, ASB18, LFNG, ZPBP2, COG7, FBXO7, SERPINE3, DIMT1, OR1I1, CHRNA7, MICOS13, OR51A7, RAB42, NLGN4X, GNG5, USP17L3, TREX1, GPR19, C22orf31, USP17L10, OBSL1, OR4C6, UROC1, KRTAP19-3, SLC60A2, PLA2G15, P4HA1, UBE2Q1, OR13C4, PDCD5, P2RX4, FANCL, SLC11A2, QTMAN, TIMD4, NCOA4, SRD5A1, MACIR, ANKRD29, PARP15, NTN4, DNAJC28, SLC6A7, EIF3H, KCNH5, DNAAF19, CD59, SDR39U1, TAB3, CLCNKB, OR5AU1, KRTAP12-1, USP17L7, GNG13, GPER1, ABCB5, FCGBP, MYRIP, DUSP9, CLEC4C, NDNF, ALDOA, UBD, NRL, NDUFA7, ST8SIA3, RASAL1, MAGEA12, SLC9C1, ULBP1, ORC5, SMOC1, CYSTM1, HCN3, ATP1A3, GSDMB, ZBTB35, CD34, TAS2R4, CFL2, SPRY1, RIMS2, FOXL2NB, PIGK, USP17L8

Column: media-2.xlsx-D-_VIRUS_winner_acrossallreps-Unnamed_11
Caption: 1 (GPER1) as a target enriched at least 2-fold in two of our screens (**Supplemental Table 1**)
Genes (54): OGFR, PARP15, TICRR, MACIR, PLA2G15, ULBP1, KCNH5, ATP1A3, GNG13, SPRY1, USP17L13, CYSTM1, NRL, CLCNKB, SYS1, SMOC1, TMEM72, SLC6A7, MIPOL1, NDNF, DUSP9, HCN3, CDKN3, CLEC4C, GSDMB, NDUFA7, BRD4, USP17L2, IFIT3, RIMS2, TYW1, USP17L10, TIMD4, COG7, UBD, OR4C6, OR51A7, SLC9C1, PEX13, NLGN4X, UBR3, GNG5, TAS2R4, CHRNA7, RBKS, USP17L7, CD59, SDR39U1, ZBTB35, UROC1, TREX1, RASAL1, CFL2, RAB42

Column: media-2.xlsx-D-_VIRUS_winner_acrossallreps-Unnamed_15
Caption: 1 (GPER1) as a target enriched at least 2-fold in two of our screens (**Supplemental Table 1**)
Genes (8): DLGAP3, ATP6V1H, LMO7, PFKFB3, SPATA31G1, NCOA1, SLC2A3, FBXO24

Column: media-2.xlsx-D-_VIRUS_winner_acrossallreps-Unnamed_19
Caption: 1 (GPER1) as a target enriched at least 2-fold in two of our screens (**Supplemental Table 1**)
Genes (8): SLC11A2, LFNG, SLC60A2, HOPX, KRTAP19-3, MYRIP, MICOS13, P2RX4

Column: media-2.xlsx-D-_VIRUS_winner_acrossallreps-Unnamed_23
Caption: 1 (GPER1) as a target enriched at least 2-fold in two of our screens (**Supplemental Table 1**)
Genes (16): USP17L8, NUP58, FOXL2NB, OR1I1, PDCD5, TTLL1, OR5AU1, MED17, KRTAP12-1, MAGEA12, OBSL1, ZPBP2, NTN4, ABCB5, NLRP10, GPR19

Column: media-2.xlsx-D-_VIRUS_winner_acrossallreps-Unnamed_27
Caption: 1 (GPER1) as a target enriched at least 2-fold in two of our screens (**Supplemental Table 1**)
Genes (28): SOX3, AKT1S1, FAM167A, CTBP1, TAS2R14, ZC3H8, CASR, PCDHGA5, ENPP3, IL1A, IFT57, CD300LF, ART3, PTGER3, DIPK2B, TRIM49D1, ACVR1B, ITLN1, SLC5A4, CNGB3, PCDH10, PCSK4, TYW1B, WDPCP, SEPSECS, PEX7, LMNA, ADA2

Column: media-2.xlsx-D-_VIRUS_winner_acrossallreps-Unnamed_31
Caption: 1 (GPER1) as a target enriched at least 2-fold in two of our screens (**Supplemental Table 1**)
Genes (25): CACNG4, CENATAC, WASHC2A, SERPINF1, EARS2, CYP1A2, DDX19B, TMEM216, TSPY2, NFATC4, LGALS8, SRC, IL20RB, FAM229B, RHOBTB2, FYN, RPL13, TNS2, WDR33, AIRIM, C18orf54, PCK1, SCFD2, AEBP2, NUDT2

Column: media-2.xlsx-D-_VIRUS_winner_acrossallreps-Unnamed_35
Caption: 1 (GPER1) as a target enriched at least 2-fold in two of our screens (**Supplemental Table 1**)
Genes (34): OR13C4, PIGK, FCGBP, ORC5, ASB18, DNAJC28, DIMT1, NCOA4, SERPINE3, DSG4, ST8SIA3, SNX13, FANCL, QTMAN, SNRPF, FBXO7, ALDOA, SRD5A1, EIF3H, ANKRD29, MEGF11, SLC12A2, USP17L3, P4HA1, PLA2G3, UBE2Q1, CD34, TAB3, FAM187B, C22orf31, GPER1, DNAAF19, RBMY1J, SYNPR

Column: media-5.xlsx-2E_G-id
Caption: data are provided in this paper with underlying raw data and uncropped blots in **Supplemental Table 4**
Genes (1680): TRIM3, TBC1D3G, OR2H2, EIF6, MCC, LCOR, OR56A5, PKD1L1, WEE1, CDY2B, ACOT2, NDUFS1, OR6S1, BMP15, ZNF417, FMOD, CCL21, KLK10, AOPEP, CYFIP1, ZNF517, RPL8, NPIPB5, GARIN2, PRR5L, ITGA3, GSDMB, COBLL1, EIF3H, SULT1C3, DYRK3, COP1, OR6Y1, SLC5A10, ZNF630, SLC51B, ARSB, CLCC1, EHD1, SIPA1L1, SLC25A31, POLDIP3, CRYGC, GDNF, PI4KA, GSN, SLC26A8, DISC1, DIDO1, DUOX1, MAP7, HCLS1, RNF2, UBR3, PRKRA, ADIPOR2, PTPN20, SLC9C1, CELF2, AKT3, FYN, TLCD4-RWDD3, IGSF6, KCNJ15, MTRF1L, PPIP5K2, ASAH1, AKR1C3, EFCAB11, ACSL1, EHMT1, OR6A2, MSH2, KLHL35, PCED1A, ANTKMT, CDH7, TENT5C, DPEP1, GPR19, ANKS4B, UBE3A, FAM156A, SS18L1, AIRIM, MLN, KDM3A, SHANK2, FOXL2NB, PMCH, SMTN, NCOA1, FKBP5, PLEK, DNAJC25-GNG10, LRP1, TRPC4, MUTYH, GAS7, ULBP1, ZNF512, ORC5, RBMY1J, UBE2L6, LYPLA1, LMO7, E2F2, FOXP4, MMP24, NDRG4, NME7, CTSC, SMAD1, PACSIN3, P4HTM, UBL4B, RAB9A, RAB11FIP4, PTCH1, MMD, SLX4IP, SP110, MAML3, PHYHD1, PRKCE, ITIH5, PIMREG, KRT72, CADM1, SRRM3, TNFSF10, TAF1L, GABRA1, DCTN5, TBC1D8B, PIH1D2, PLCB4, FPR1, EOLA2, TREX1, ATP1A3, DAB2, OLAH, PDCL, TROAP, CNGB1, PPP1R3D, LILRB5, TM4SF18, NANS, GET4, ZNF729, CD1E, HLA-DOA, DYNC1I1, RPL15, KLHL2, NRDC, NTRK3, DEFB4A, RIF1, TMEM216, ACADL, LCT, DDX46, PCLAF, CYB5D2, KCNH5, GPD1, TTLL9, SERPINA3, TMEM108, SHCBP1, SEMA3E, GRIN2B, NKAP, RPL26L1, ZNF700, RAC3, TEX14, NLRP10, SUV39H1, DHRS1, ACACA, SASS6, CIRBP, NUP214, TOMM34, SLC43A1, FRMD3, HCST, LPAR6, DEFB115, ZFP37, CAMK2N2, TSPY2, S100A1, SPRY1, MOSMO, FAM193A, WDR6, WDR17, COL22A1, RIN2, GRM6, FTO, CHDH, SLC4A5, INSIG2, FBXO24, TTC39B, NIBAN1, KCNIP3, SMARCAL1, ARRDC2, SLC39A7, SSTR5, SLFN14, OGFR, RAMP1, TMEM231, RPL13, TSTD3P, GSTCD, CD207, PIWIL3, HRCT1, TRIM32, AIF1, PUS7L, RBKS, SLC9A4, PDS5A, TBC1D1, HNF1A, NEURL3, RNMT, SEPHS2, IL20RB, OR4C6, VSIG10L, DIPK2B, LRSAM1, KRT5, SPSB3, FAR2, MAT1A, OR13C4, LTB, WDPCP, SSB, OR2C1, RAB11FIP1, CEP15, GUCY2D, OR51A7, PPM1J, PLA2G4F, SLC61A1, PBX1, PEX5, PMFBP1, GLB1, BCAT1, EZH2, EIF4E1B, THADA, B4GALT2, MORF4L2, PREX1, UBALD2, ST8SIA3, IZUMO2, LRP1B, OR4K14, RSL1D1, GHRHR, SH3YL1, PNMA2, OR2AE1, CHAMP1, PRAMEF22, TOX4, FAM229B, USP17L2, MPHOSPH10, USP17L3, MLC1, GNG8, TXNRD3, ALDOA, LRRC32, ID2, GSTT2B, KTN1, SH2D5, WDR4, PRG3, FOXP1, CEACAM3, ZBTB20, ATOSA, TNNT2, IFITM3, ZC3H8, LETM2, ARHGEF10L, CPE, DSG4, PLPPR1, ADCY5, RAB42, KRTAP12-1, TOB2, ZBTB7B, GFRA4, PPFIA2, GSTM4, C14orf93, RPL13A, PARVB, APOBEC3H, NDUFC1, GPR148, CD46, CNR1, RUFY3, RUNX2, EIF2B4, TRAM1, SCN11A, ENPP6, PRAMEF20, CDH19, WDR64, NFKBIB, CASKIN2, ARMCX3, PHC2, CHSY1, C3orf18, PIGU, MICAL2, EVA1B, TMEM236, LMNA, ZNF626, AMY1A, C1orf116, AEBP2, MPP1, LYSMD3, BOLL, ALAD, MYADM, GIMD1, PDE11A, MDH1B, EIF2AK1, TATDN2, RRP1B, FBXW12, GJB5, MYL9, ARRB2, DSCC1, MAF1, PLPP5, ITIH6, NIP7, TFDP2, SRC, ICAM1, MGST1, NEK6, KLHL5, FOXRED1, PLXNA1, OR52N1, ADAM28, SMPX, CYP1A2, SSR4, MAG, TYW1B, TTLL4, NUDT2, LXN, SLC25A35, FBXW8, TENT4A, EDNRB, CNMD, PPP1R21, OR10A6, PRPF38A, PEX7, MCAT, CD28, CPLX1, DOCK8, FBXO8, ZNF418, DIMT1, STARD13, SCGB1D1, MCUB, TRIM10, BID, AGPAT1, IQCC, COG7, MAP2K5, APOL3, GMPR2, TOP2A, TEKT3, ATN1, CDKL1, MACIR, GRIN2D, ZBTB35, GAGE10, PODXL2, RNF139, DCSTAMP, RIOK1, RORB, IGFN1, NAA35, RCAN1, CATSPER1, DCDC2, TBX19, PLEKHG7, CCN4, ACTN3, TNFSF14, NUP58, PTGDS, PDK2, IMPG2, MOCS3, RBBP8, KIR2DS4, SLC1A2, PLEKHS1, TBC1D3H, VBP1, AARSD1, SCN2A, PEAR1, USP17L4, NFIB, DEFB104A, SLC16A10, ELF5, ADH5, SLC75A1, OR4M2, ADCK1, ANKIB1, SERPINE3, DENND2A, MAMDC2, GAPDH, SLC35G6, KRT81, GLO1, ADGRG4, PIDD1, ZNF441, TMBIM4, DCN, DMD, KCNS1, OR13C2, NAPSA, RORA, MYCT1, CDV3, FBXO7, CD37, RASSF2, MITD1, NLRP2, SLC2A12, ASB18, MRPL54, PIANP, ZNF280D, FAM193B, CDRT4, FAM185A, RBM46, FBXO6, ACSM2B, GNG5, ANKRD54, BTBD3, HHATL, RPTN, HYOU1, PLA2G15, PCP4, TICRR, ELOVL5, PLK1, FGD5, YTHDF2, KRTAP9-2, CD34, NME4, MAGEA12, FIP1L1, DNTT, HNRNPAB, RETREG2, CNGB3, TOR3A, WBP2, TCF4, SNX12, SLC25A45, NR5A2, SMLR1, CACNB2, TXNDC5, KCNB1, CXCR5, TGIF1, HNRNPH1, CASP8, LILRB4, NPLOC4, TCTN1, ANKRD29, SPATA31G1, TUBGCP3, AKR1C4, KIF7, VPS35L, P2RX5, SNX11, OXR1, DGKK, ZNF143, ACYP1, TNFRSF8, USP17L25, GALR1, GRIK2, C14orf119, SSC5D, SLC52A1, C9orf85, SPDYE5, SPINT2, EXOSC1, FBXO42, GALNT13, CARD8, KIAA0319, PSMB2, SACK1D, LARP6, HSPA8, DMPK, PTPRO, GRIN2C, TRIP11, VARS2, SDR39U1, CNNM4, PSEN2, TIMD4, ZSCAN22, SPTBN1, FASTKD1, DHX58, DCXR, SPOCK2, PDCD5, NR2F6, ANKRD30B, KRTAP4-2, VNN1, ATPAF1, SHOC2, MAGT1, MYRIP, ANO6, HHAT, CALCA, SEMA3B, TMEM185B, MZT2A, ARHGAP39, ZNF337, OTC, NCOA4, EVX2, KATNAL2, DHRS7C, EXOSC5, CSAG1, DMRTC1B, NOL11, PBK, SPHK2, FGFR2, STPG1, R3HDM1, TEX10, UGT2B28, APBB2, JMJD6, AIFM1, SLC16A3, DLEU7, CLEC19A, LCA5, THEMIS, DUSP19, MIPOL1, NAP1L3, SMPDL3A, STYK1, FAHD2A, MED17, LAMP2, EBNA1BP2, TPGS1, EMC8, CD59, TAL2, CITED2, SLC25A34, SLC33A1, UQCC6, ZFAND6, CSTF3, CEP76, SLC38A2, CDC27, GSTM2, PRB2, ROMO1, TAAR8, HHIP, PSG5, POLDIP2, RPUSD3, AKR7A2, DARS1, TREML1, KLRC4, CTSH, P4HA1, AGTRAP, IL17C, SLC38A1, TFAP2A, ERVMER34-1, LRRC45, MRPS31, PRPS1L1, ARL4C, CTSW, TNFRSF10B, INPPL1, ACP5, CDC20, CTPS2, GABRR1, ACOT4, SNN, AKAP11, UST, TPO, SH2D3C, SYP, CENPU, CHIT1, GSX2, TXNDC17, VAPB, GABRR3, XAGE2, STAT2, BEGAIN, TMEM164, CADPS, JDP2, KRTAP19-3, MORC4, TPSD1, EIF3K, HCK, POLQ, CTBP1, DSPP, ZDHHC3, CLIC5, KHNYN, ITLN1, EIF4G3, TMLHE, CTSS, OR5AR1, HDHD5, ATP2B3, CSNK1E, KLHL14, NEDD1, SMARCAD1, PFKFB1, MDM2, CLMP, KRT77, FMNL3, PTGER3, FOSL1, RHBDL1, CCDC25, DDX19B, CACNA1H, RRAGB, SCCPDH, PIWIL4, UBD, ANKS3, SSBP1, AP5S1, PHYH, DESI1, LIN28A, CD300LF, DDAH2, SEPSECS, LRIF1, TTR, FAM131C, SLC12A7, OXCT2, DCBLD1, CYBA, SMOC1, CCL4L1, ABCD2, DBI, TIGD4, UROC1, CA3, LY6G5B, AGPAT3, APAF1, TCF21, USP17L13, AGL, PUM1, CCND1, WSCD1, FERMT3, POLR2J, BST2, CDC6, ATF7IP, NHSL3, SNRPF, RNF111, POLRMT, SOCS2, ZDHHC9, ADAMTS5, OR4K15, GHR, SLC30A7, PRXL2A, HOPX, OR5M3, OSBPL10, GPR85, TBC1D32, XYLB, PIR, TRIM49B, MYNN, FOXP2, SLC1A5, OR52B6, PCDH10, DCAF4L1, CDH4, AFAP1, OR13G1, REG3G, PCK1, IFITM5, TARDBP, LMBRD2, TP53, DDAH1, FANCL, CCDC158, CENPM, POU2F3, ANO5, TCP11L1, RALYL, CXorf49B, CIMIP2A, SNRNP35, UGT1A6, PRRX1, BCL2L15, CELF1, AAR2, CAMTA2, PTPN12, CSGALNACT1, HCN3, EFHB, NDUFB9, WFDC3, FAM171A2, CDCA2, CSDE1, RPL3L, COPZ2, HIRA, MICOS13, NFKB2, RTCA, HOXA6, CCDC177, ZNF675, DCST1, BHMT, DENND4B, HS3ST2, PNPLA4, ORC4, TCEAL1, MSANTD1, RAB20, LGALS8, S100Z, RNF222, MGAT4A, ZNF790, GSE1, SERINC2, IL36R, SPIRE1, ABHD13, IFT57, DAZAP2, COL8A2, MEST, SPG21, TBCB, OGFRL1, GGH, ZMAT1, ARSF, DENND1A, ZFHX3, SULT1C2, FNDC7, TLE4, GPSM3, KIAA1210, RASSF1, DMAC2, C2orf80, CDKL3, UGT8, LYZL6, ISL2, TRIM49D1, RPH3AL, HSF2, SPNS2, SYCP3, NOSIP, ZNF219, C5orf24, OR5I1, ZNF385B, PFN3, RUMY1, EIF3A, PFDN5, ACSS2, SIRT2, TYK2, DMRTC1, CABCOCO1, SOX11, TMEM81, DNAJA4, ICOSLG, P2RY13, TCEAL7, FAM167B, GPR32, LTA, ANGPT4, CLEC4C, DLG2, MRPL21, ATP6V1H, USP17L10, TUBB4A, CHRNA7, NTN4, MRPL19, MRPL17, INTS9, GSR, CHCHD5, CA7, SLC7A8, TNIK, SCRN1, OLR1, POLI, CLC, PPP4C, IFT56, COL14A1, MYLK, LTF, PLPPR3, LST1, CEMIP2, CENPE, PWP1, SFXN5, MATN4, IFNA6, SMNDC1, OR7G1, ENTPD1, TCF20, SNAP91, ACTR3C, DYRK1A, BMP3, AXL, TMEM150B, SERPINH1, S1PR4, QTMAN, ASGR1, ELAPOR2, SERTAD2, CCR6, HPD, HCRTR2, SLC44A4, HOMEZ, GPR150, NSD2, DZIP3, NICN1, SYTL2, ZNF480, ABCB5, FJX1, OR2T35, ACSS3, PDE6C, VRTN, SPHK1, PAQR4, ADA2, POLR1B, RHOBTB2, SUZ12, PPP1R36, ETFDH, GJD2, NUDT19, PHKA2, ZBTB17, UNKL, CT47A1, LUC7L3, PLAT, HDAC7, KIF24, PPEF2, PKD1, NOX4, TMEM179B, TBCK, TBC1D20, GATA2, TNPO2, OR1I1, PTPN1, RGS7BP, C19orf18, ERICH2, TOX2, MVD, ITGA4, HNRNPR, C11orf52, CHAT, PRIM2, CUX1, PHLDA2, C22orf31, MAP7D1, SLAMF1, IL22RA2, TAF9B, DIP2A, HNRNPCL2, STAC2, PSMG2, MBIP, OR6N1, SPEG, CXorf58, HAUS7, LHX3, IL19, DMTF1, OR12D2, TSPO, SFXN4, NUBP2, ABCG1, SH2D4A, HCFC2, PNMA8A, TTLL1, SYT8, ZNF585B, MNDA, GCFC2, P3H3, ATP8A1, RAB34, APOBEC3D, CHD3, LSP1, RASAL1, TRIOBP, BIVM-ERCC5, CDKN2D, TMEM72, ZNF875, FAM43A, DHX38, TRPV1, C9orf43, CPNE4, TRPM2, PITPNB, USP47, SNX13, TAS2R14, PHOSPHO1, CFL2, THBS4, MEIS3, MAP3K11, USP17L7, NTAN1, APBB3, NR0B1, CDHR3, GCSAML, ZNF660, NUTM2G, FAM187B, SF3B3, PLA2G3, SNX25, BTD, DUSP9, RPS12, CLK3, PCDHA2, OTX2, AKR1B15, WASHC2A, DGKZ, ADORA2A, ZIM3, ADAR, ALS2CL, NUP93, PIGK, BIN2, LILRA3, USP17L8, SLC26A7, CEP250, STAG1, PDCD2, NRL, NLRP6, MAD2L2, NDUFAB1, BOC, ZBED2, CAPZB, ZNF367, FXYD6, MKX, TTPA, CCDC15, MRPL27, GRIN2A, OR51B2, NHEJ1, RAB3C, CAMLG, MIDEAS, CRKL, PGAP1, HPX, LNPK, STK32C, GOLGA8O, EPG5, HEXA, GSG1, ANKHD1, ANKRD53, SKA3, PPP2R2A, C12orf71, ANK1, ANGPTL5, CIDEC, LAG3, CYSTM1, ZNF714, COMT, ZBTB7C, ARL6IP6, TAAR2, SLC29A4, HOXA3, C10orf88, FBXO45, OR2M7, NLRC4, TRMT10A, RPL22, ABI1, SDF2L1, MIEF1, LGALS12, SYCE1, TNFSF8, MRPL30, PDP1, MMS22L, REM1, CPS1, ERH, PPOX, SLC6A7, RMDN2, STRIP1, SMAD6, TPCN1, ANKFY1, DDX1, UBE2D3, ADARB2, CYP2C19, RFX3, CDY1, OBSL1, CORO1B, NUDCD1, OR7G2, GRPR, NFYA, AMH, GBP3, CHAF1A, H2BC11, EFTUD2, DOC2A, HSPB2, C10orf95, GPR31, SLC5A4, NSUN3, EIF4G1, PAMR1, GNAI1, PSG2, CYP3A43, EIF4B, TAF12, RBFOX1, LFNG, KRTDAP, TOR4A, THOC3, NHERF4, RASAL2, CLDN2, STRA6, MAPKBP1, DAZ3, UQCRQ, FCGRT, TAS2R13, P2RX4, SEC13, KRTAP3-1, ATP5F1C, CBY2, C6orf58, RNF213, LAMB4, RABGGTA, UBE2A, BMX, HSPB3, BACH2, LTB4R, COL18A1, HTATIP2, HEXB, CKM, EARS2, ZIC4, BDNF, FGF23, GATA1, DPP10, OR5AU1, PTGER4, SLC13A5, CPXM2, URI1, THAP9, DNAJC28, CTNNA3, RNF34, RNF151, NLGN4X, WDR91, C2orf42, PCDHGA5, MASTL, PEX13, IRX4, IL17RC, EEIG2, H4C1, CMTM8, HTR1D, B9D1, ATP6V1B2, TBC1D2, MEGF11, MICU1, ASB17, FABP12, ELMO1, HMBOX1, HNRNPF, HSD17B13, CHST15, CTBP2, OR1A1, NDUFA7, TMEM158, IMPA1, CEACAM20, TIPE1, ST6GALNAC1, PHYHIPL, C1QTNF5, FH, LOXHD1, NUDT17, IL1A, TAX1BP1, COXFA4, DPH2, ZNF662, GPANK1, FAM53C, SKIL, GNG13, KIF18A, GNG4, TMEM89, CCT7, MBD5, CAMK1D, ADAD1, ZNF347, APOBEC3C, ATP6V0B, KLF7, KRTAP1-4, IDI2, RPRD2, MRPL41, ZFYVE1, NICOL1, CYP27C1, HCN2, MYL12B, PEX39, NCALD, ARHGAP26, CLDN11, CD177, PSMA1, CXorf65, POU5F1B, TECRL, SYNGR4, USP17L22, GBA2, PAGE1, DENND2B, DBX2, ETV1, PCDHB9, LRFN4, SMAD3, DLGAP1, IFIT3, UBE2Q1, GTF2A1, THOC7, NDUFAF3, ST6GALNAC4, THNSL2, GNGT2, EFR3A, ZDHHC1, FOXC2, DMRTA1, SMUG1, OXNAD1, MTFR1, AK9, KBTBD3, SOX3, RUNX1T1, MTHFR, CLXN, EVA1A, ZNF254, PDLIM4, ZNF655, WWC3, FGL2, PCYOX1L, SNX22, ENPP3, TYR, MCMBP, PFKFB3, BGN, FOXI1, BTN1A1, TTC28, TSPY1, CDT1, KRT6C, S100A4, CDKN3, ELF3, VCAM1, TSC22D3, SLC60A2, TRIB3, COPS6, SCO2, GPER1, PFDN6, DMAC1, SYT3, NRROS, KMT5C, STK25, ART3, CBY1, CSNK1G3, SLC8A2, TNFAIP3, DTNA, TMCO1, PRR12, BRD4, UBE2F, OR52A5, NFATC4, PDE4D, TIMM29, NARS1, CD160, CASR, FBXO9, LACC1, RPS6KC1, ETV4, MYPN, PDE4B, CLCNKB, PANK2, RNF10, RDH8, GALNT9, C10orf53, BTF3, CATSPERZ, SLC28A2, ZNF814, ARHGAP22, XAGE5, ADAP2, PPIAL4A, TBC1D3C, H3-3B, ASCC1, ZC3H11D, SYS1, OSBPL11, CISD1, QNG1, SPATA31F1, ZNF703, ADORA2B, CEP135, HPGD, GPR68, CRYAB, SERPINF1, GLOD4, NBPF12, ERLIN2, SLC2A3, GRINA, CFAP52, VPS13B, SELP, SCIN, PXN, CDH23, SLITRK1, CRISPLD1, SNPH, TNFRSF10A, TXN, SLC34A1, HIGD2A, PTP4A3, LMO1, MGAT2, EMC6, EXOSC2, RARS1, TMX4, ZNRF1, PCBD1, TRIQK, GPX7, FBP1, CENPL, FCGBP, ZNG1E, ENSA, MX1, GJA1, MYB, ARID3C, ACVR1B, CLIP2, NTM, ATG4B, USP37, MSRA, SLC38A9, SSR3, METTL24, ADORA3, FCGR3B, OPRM1, IRAG1, CT45A3, ATG9B, ARHGAP12, ITGA8, PLEKHG6, JHY, GADD45GIP1, AMPD3, IFT80, SDF2, ZMYND8, EIF3M, ATXN7L3B, TYW2, SEMA3G, GOLGA7, DDI1, BEX2, ASCC3, ERVV-1, PDLIM1, DGKH, CHADL, SCFD2, ANKS1B, AKT1S1, TNS2, AGPAT2, TYW1, KRTAP15-1, HTT, OR56A3, PPM1M, POGLUT3, MBOAT1, GALNTL5, TSPY10, TRMT5, ALOX5, PRKACB, PHAX, GART, PCSK4, MEIS1, ZNF229, KLHL7, FAM89A, NAT1, COQ3, GJB4, SLC29A1, PRAM1, PROSER1, GOT2, PKLR, ATCAY, CACNG4, AFF1, WDR33, COQ7, MALL, LGALS13, FLT4, ZNF92, CETP, FAM167A, H3C3, NME5, IL1RN, SLC11A2, GLRX5, AADAC, CTAGE8, HLCS, XIAP, FAM107B, RHOV, PJA1, CREM, LBR, RIMS2, GNPDA1, SIGLEC12, DLGAP3, GNGT1, LARP1, IDUA, FOXM1, ACTR1B, REXO4, THRA, SPRED3, SRD5A1, ADK, GPRC5B, OR4D11, IK, MED4, DPYSL2, OR8U1, RCAN2, FBLN2, SVIL, CTR9, TAS2R4, PRSS55, CFAP47, NDNF, NHLRC3, FSD2, RBM4, MAPKAPK5, MYL12A, CENATAC, SENP1, BTBD8, PRKAA1, C4BPB, ZFYVE28, NUS1, TRAF1, RGS3, PIP4K2A, PSMA6, CTNNB1, TIMM8A, EMP1, FGF8, NME1-NME2, SUN1, H3C11, CMC4, COL20A1, ULBP3, C18orf54, FXR2, CLIC1, NUP35, DRD5, DGKB, TMEM9, ADSS2, PARP15, THUMPD2, RRAGA, TAB3, SPSB2, RAD17, A1BG, HAAO, ADI1, TEDC2, SOD3, GPD1L, ZPBP2, SMIM22, GAGE1, MAP3K1, SLC12A2, TAS2R5, BRICD5, TLE2, BRF1, ANAPC10, KRTAP5-3, CDHR5, WFIKKN1, LEF1, TSPYL1, RUNX1, DNAAF19, RGS5, SYNPR, NOS3, TMED5, MTPAP, KCNC2, FUT5, CACNB3, HMCES

Column: media-5.xlsx-6E-Ensembl_ID; media-5.xlsx-6E-Gene_Symbol
Caption: data are provided in this paper with underlying raw data and uncropped blots in **Supplemental Table 4**
Genes (217): IFIH1, OSM, GBP1, KCNJ10, CEACAM3, SLC28A2, ALDOB, PRSS35, RUFY4, CETP, MUC1, GPBAR1, PIPOX, CASP1, IL7R, TNFRSF18, APOL6, EIF2AK2, AGT, P2RX7, APOL1, CYP2J2, IL6, CH25H, STING1, CACNA1I, FAM184A, PLSCR4, IFIT3, GARIN4, PARP9, OAS3, CCL5, KLHL41, UPB1, DDO, IFIT2, TRIM69, SMTNL1, GLI3, ITIH2, RNASE4, PLEKHG7, PARP12, INHA, ZNF257, IFI44, WNT5A, UGT1A6, TNFSF10, ARRDC3, PDCD1LG2, FOSB, CDK18, OASL, APOBEC3H, GAL3ST4, NR4A3, TENT5A, BATF2, ETV7, PLAAT4, BNIP5, FGD2, MX2, LAMP3, GBP4, MYD88, FOS, UBD, GBP3, CALCRL, EGR1, GRIN2C, CYP4F22, IRF9, CR1L, FILIP1L, REC8, RSAD2, IFI44L, DEPP1, ISG15, FPR1, UBA7, ZNF772, XAF1, SP140, DDX60L, SLC15A3, OAS1, TNF, TNFSF13B, C3AR1, LMO2, HERC5, HAMP, NR4A2, TLR2, SHFL, FAP, IFI27, SP110, DLL1, TRIM14, TAMALIN, ZC3HAV1, APOL3, LAMP5, TRIM21, SOCS1, APOBEC3G, PLSCR1, SLC12A8, MPIG6B, TDRD6, CEACAM1, HEATR9, TRIM22, TLR3, LRG1, RASGEF1B, BCL2L14, USP18, APOBEC3A, GIMAP2, C2orf66, RASGRP3, NLRC5, AK4, ZNFX1, TRIM25, CDHR5, IFI16, PEAK3, DTX3L, SAMD9L, PTPRO, RIGI, C17orf67, HELZ2, OAS2, ZG16B, ZBP1, ANGPTL6, IFI6, YPEL4, PAK3, LYPD3, PLEKHA4, LGALS9, USP44, KLHL34, PARP15, FAM90A1, DDX60, SLCO5A1, ADAR, BTN3A1, RTP4, IFITM3, TDRD7, PKLR, MAP1LC3C, IFI35, IFIT1, STAT2, LCN12, ADAM28, IFIT5, RNF222, CX3CL1, HLA-DOB, ZNF610, PARP10, PPM1K, UBE2L6, PLA2G7, ZNF501, CXCL10, IFITM1, SEC14L3, TNNI1, ST6GALNAC1, SERPING1, KIAA0040, PML, IDO1, MX1, BST2, HSH2D, PI4K2B, SAMHD1, HSPA6, IFITM5, CNGA1, C19orf38, TPRG1, PARP14, DHX58, CMPK2, CHRM5, SAMD9, STAT1, IRF7, CD244, HERC6, MYO1G, GBP5, SIGLEC1, NKD1, CRTAM, SYN1, CISH, TRANK1, UBQLNL, HES4
